Paper: PMC7953069
Source: Rummagene, which extracts columns of genes from supplementary tables. Genes are given as human symbols even where the study used another organism, and not in the table's order.

Column: Table_1.DOCX-0-Gene_Symbol
Caption: genes of the blue module, ranked by gene significance for cancer, are listed in **Supplementary Table 1**  Click here for additional data file
Genes (100): RRM2, KIFC1, PLK4, DLGAP5, PTPN14, MCM3, IRAK1BP1, TYMS, FAM216A, MCM5, SGO1, AURKA, PCSK5, SLC26A2, SNRPE, NCAPD2, PFKM, TTK, AFP, CCNA2, CCNF, DTYMK, ADAM9, CKAP2, CENPF, TMEM106C, GSDME, HUNK, VPS72, OLR1, RFC3, MCM2, ATIC, IGF2BP3, ETV5, MAD2L1, CDC6, ZNF382, SPINK1, CDC45, SPC25, PTTG1, SUPT3H, BARD1, C2orf15, MELK, MSH2, GSTA4, MCM6, TPX2, CDK1, PRTG, C17orf75, MRPL9, H2AZ1, CETN3, HDAC2, EZH2, CDC25C, MCM7, RAN, CBX5, PCLAF, KNTC1, RNASEH2A, PCNA, TK1, LAPTM4B, SMC3, POLE2, FOXM1, CCT3, PAPSS1, CDKN3, TMEM237, TRIP13, STIL, CCNB2, KPNA2, ILF2, MTMR2, RPS7, RCN2, EXO1, RAD51AP1, ANLN, RAD51, ZWINT, CHEK1, RBL1, MAP4K4, KIF11, HMGA2, H2AX, CDC20, SUV39H2, NAP1L1, TOP2A, GINS1, PRKDC

Column: fcell-09-631982.nxml--Ranking_methods_in_the_CytoHubba_plugin
Caption: CDC20. The scoring of each hub gene in PPI and WGCNA is summarized in **Table 2**  Scores of five intersecting hub genes using different ranking methods in PPI. and WGCNAAURKAAURKBCDK1CCNA2CDC20
Genes (21): PLK1, CDK1, TOP2A, RRM2, CDC6, MAD2L1, BUB1, MELK, TPX2, DLGAP5, MCC, KIF23, AURKA, TTK, BIRC5, UBE2C, AURKB, CCNA2, KIF11, CDC20, CCNB2

Column: fcell-09-631982.nxml--Unnamed_2
Caption: CDC20. The scoring of each hub gene in PPI and WGCNA is summarized in **Table 2**  Scores of five intersecting hub genes using different ranking methods in PPI. and WGCNAAURKAAURKBCDK1CCNA2CDC20
Genes (20): CHEK1, FOXM1, MCM7, PLK1, BRCA1, TPX2, RRM2, TOP2A, AURKB, MAD2L1, CDC6, CCNB2, AURKA, CDC20, RFC4, TYMS, UBE2C, KIF11, CCNA2, CDK1

Column: fcell-09-631982.nxml--Unnamed_3; fcell-09-631982.nxml--Unnamed_4
Caption: CDC20. The scoring of each hub gene in PPI and WGCNA is summarized in **Table 2**  Scores of five intersecting hub genes using different ranking methods in PPI. and WGCNAAURKAAURKBCDK1CCNA2CDC20
Genes (20): TYMS, BRCA1, PLK1, FOS, CDC20, FOXM1, DECR1, CDK1, ESR1, TLR4, EGFR, CCNA2, CXCL8, CAT, AURKB, KNG1, AURKA, STAT3, IGF1, EZH2

Column: fcell-09-631982.nxml--Gene_Symbol
Caption: CDC20. The scoring of each hub gene in PPI and WGCNA is summarized in **Table 2**  Scores of five intersecting hub genes using different ranking methods in PPI. and WGCNAAURKAAURKBCDK1CCNA2CDC20
Genes (5): CDK1, CCNA2, CDC20, AURKA, AURKB
